Paper: PMC7312429
Source: Rummagene, which extracts columns of genes from supplementary tables. Genes are given as human symbols even where the study used another organism, and not in the table's order.

Column: ijms-21-03998.nxml--Unnamed_0
Genes (6): ACTB CYP2B6 CYP2D6 CYP3A4 SULT1A1 UGT1A1
